Paper: PMC6167889
Gene lists read by software from the paper's tables and supplementary files (Rummagene). Names were converted to human gene symbols, whatever the organism studied; row order is not kept.

Column: 12859_2018_2392_MOESM1_ESM.xlsx-Supplemental_Table_1-GPC_receptor
Caption: Figure 3a and the corresponding Additional file **1**  Table S1. Overall Open Targets score for disease-GPCR pairs and the corresponding disease-endogenous ligand pairs. Table S2. Possible repurposing opportunities with overall Open Targets score of 0.5 or higher. (XLSX 1930 kb)
Genes (119): GNRHR CCR3 MC4R PRLHR TACR1 MCHR2 CCR1 OPRM1 CXCR5 GALR3 C5AR1 HRH4 SCTR GRPR CXCR4 FSHR MRGPRX2 NTSR2 RXFP1 CALCRL GIPR NPFFR2 CALCR GPR37L1 SSTR5 GCGR GALR1 NPSR1 OPRK1 APLNR TACR2 NPY4R AVPR2 ACKR4 CCR4 CXCR3 LGR6 KISS1R LGR5 C5AR2 FPR2 FPR3 MCHR1 TSHR PTH1R AGTR2 NPY5R NMBR C3AR1 CCR9 RXFP3 CCKBR ADCYAP1R1 MC1R ACKR3 HCRTR2 LGR4 CXCR1 MC3R NPY1R GPR75 NPFFR1 CXCR6 SSTR2 CXCR2 VIPR1 CRHR1 CCR7 NMUR1 CCR6 CCR8 CX3CR1 BDKRB1 GLP2R NMUR2 TACR3 EDNRB LHCGR OPRL1 PROKR2 CCR5 GALR2 MC5R NPBWR2 OXTR EDNRA FPR1 RXFP4 NPY2R XCR1 CCR10 RXFP2 SSTR3 SSTR1 AGTR1 CCRL2 FZD6 NTSR1 OPRD1 GHSR PTH2R MC2R VIPR2 AVPR1A MRGPRX1 SSTR4 GPR37 UTS2R CRHR2 CMKLR1 AVPR1B BDKRB2 LINC02210-CRHR1 HCRTR1 MLNR GLP1R CMKLR2 APLF PROKR1

Column: 12859_2018_2392_MOESM1_ESM.xlsx-Supplemental_Table_1-Unnamed_4
Genes (123): AVPR1B MC2R MC3R CCR1 MCHR2 MGAT1 GPR75 CX3CR1 NPBWR1 NTSR1 ACKR4 NPY5R XCR1 SSTR4 GIPR CALCRL CMKLR1 UTS2R TACR2 GNRHR RXFP1 CCR9 NMBR AGTR1 NPY1R OPRM1 PROKR1 PTH2R PPP1R17 LGR4 PTH1R RXFP2 HRH4 AGTR2 CCR4 SCTR GLP2R GALR1 FPR1 NPSR1 PCDHB3 CRHR1 BDKRB2 OPRL1 LGR6 MC1R HCRTR2 ACKR3 NPY4R C3AR1 MRGPRX2 CCR6 NTSR2 NMUR2 PROKR2 OPRD1 GLP1R FZD6 CCKBR OPRK1 CCR3 GHSR CXCR5 MC5R C5AR1 APLNR SSTR1 CCRL2 CXCR1 TACR3 APLF CCR8 MLNR ODR4 TACR1 FSHR CXCR6 GCGR C5AR2 SSTR2 ADCYAP1R1 CRHR2 GALR2 CCR5 LGR5 BDKRB1 OXTR MCHR1 EDNRB NMUR1 VIPR1 PRLHR MRGPRX1 CALCR CXCR4 GRPR NPFFR1 AVPR1A CXCR3 SSTR5 TSHR AVPR2 LHCGR CMKLR2 CCR10 EDNRA HCRTR1 CXCR2 RXFP4 NPFFR2 KISS1R GALR3 NPY2R SSTR3 VIPR2 RXFP3 FPR2 FPR3 GPR37L1 MC4R GPR37 CCR7 NPBWR2

Column: 12859_2018_2392_MOESM1_ESM.xlsx-Supplemental_Table_1-Endogenous_ligand; 12859_2018_2392_MOESM1_ESM.xlsx-Supplemental_Table_1-Unnamed_7
Genes (131): NMS CCL8 GAST CXCL1 SCT EDN1 RLN3 CCL4 WNT3A FSHB RLN1 GHRL NMB CXCL2 NMU XCL2 PENK PPY KNG1 LHB RPS19 CCL18 CAMP CXCL12 GNRH1 CCL21 RSPO3 UTS2B CXCL6 OXT CXCL8 CCL1 SST CCL26 ADM2 CXCL9 CCL11 ADM AGRP CXCL5 KISS1 NPB YARS1 CCL7 EDN3 GRP PMCH VIP PNOC POMC PRLH PSAP WNT4 CXCL11 CXCL13 MLN EDN2 CCL24 GIP CXCL16 CORT CXCL10 APLN CCL27 UCN3 INSL5 PROK2 RSPO4 CGA AGT CCL3 CCK NPY CALCB CCL25 GHRH CCL16 GCG RLN2 INSL3 CCL5 CCL15 PPBP AVP NPS CRH CCL13 APP C5 ADCYAP1 CCL20 RARRES2 PYY IAPP CCL19 APELA CCL2 C3 NPW TAC1 CXCL3 GALP DEFB4A TAC3 NPVF CCL22 PDYN CX3CL1 XCL1 PTHLH GAL UTS2 CCL17 GNRH2 CCL14 HCRT NPFF PTH2 TSHB UCN CCL23 SAA1 HEBP1 WNT5A CALCA UCN2 RSPO1 NTS ANXA1 CCL28 RSPO2

Column: 12859_2018_2392_MOESM1_ESM.xlsx-Supplemental_Table_2-Ensembl_ID
Genes (358): CXCL12 S1PR4 GPR19 SOST TNFSF13 F2 PTH1R FSHB GRM6 PROKR2 IL12B GIPR GPR174 SSTR1 S1PR1 CCR9 GDF6 GPR18 HCRTR2 LGR4 BMP4 CALM1 CXCL11 NRG3 ADGRL2 AGTR1 IL17A GPR153 PGF EFNB1 BMP15 MTNR1B ARF1 SSTR4 IGF2 FN1 TGFB1 CELSR1 IL21 APP C5 EDA NDP ADRB3 PROC GNRHR FSHR PDGFA POMC GUCA1A IL13 ADM HCRTR1 TGFA GDF5 TNFSF10 VEGFA IL6 HTR2C IL2 NRG1 KISS1R GLP1R DRD4 CXCL5 CCR6 CTSG IL1B TACR3 COL3A1 GPR183 CHRM2 HSP90AA1 CELSR3 FGF9 TSHR PTGER1 NRG4 OXTR HTR4 F2R DRD3 GPR37 AGRN DKK1 COL2A1 RXFP1 BMP6 LRP4 TNFSF4 CD40LG GPR65 GPR101 WNT3 ADORA2B HRH1 IL17F IL1RN EDN3 CCR5 CXCR4 ADRA2C AVP VCAM1 ADRA2B GH1 GPR158 GDNF CERS1 FZD6 ACKR3 SPP1 S1PR3 RB1 GCGR ANGPTL3 TNFSF12 LIF PDYN ADGRV1 RARRES2 FGF8 WNT1 GPR143 F2RL1 KITLG HRH2 AGTR2 GRM3 LPAR6 CSF2 IFNG GPR35 CHRM1 FBN1 P2RY8 BTC LTA CSHL1 IL18 PTHLH GPR39 ADGRD1 NTSR1 OPRK1 MTNR1A CCRL2 IL1A DRD1 GRM2 GABBR2 SCTR NTF4 NRG2 CSF3 TNFSF15 COL4A1 IL12A AVPR2 DRD5 GDF2 CLCF1 SSTR3 CD274 ARHGDIB ADORA3 GRM1 HTR2B CALCA CALCR MC4R CXCL1 HBEGF FGG INS CXCR2 GABBR1 EDNRA NPY1R HSP90AB1 SMO KNG1 ADORA1 PDGFB CXCL2 TGFB2 CXCL8 GHRHR MMP2 PTGER3 GPR179 CRLF1 EREG RSPO3 CXCL6 FGF7 INHBB CCR3 IAPP CASR FZD4 RPS19 HTR1F GPBAR1 CHRM3 GDF1 FGF2 WNT10B SFRP4 FGF4 FGF6 PRL RSPO2 KISS1 TGFB3 SFRP1 GHSR RAC1 HRH3 TAC3 EGF FGB PDGFC GLP2R AMH TNF IL10 FGF23 PTGDR2 OPRD1 COPA ADRA1D GNRH1 COL1A1 GPR12 ADRB2 WIF1 FGF1 TNFSF11 AVPR1A HGF CCL7 NPPA TNFSF8 VEGFC ADGRG6 LHCGR PROS1 IL4 EFNB2 ADRA2A P2RY12 HTR1A S1PR5 IL5 LEP CCL4 TNFSF14 DRD2 PTGDR TSLP NPSR1 CCL20 RAC2 CXCR6 EPO RXFP2 WNT5A EDN1 BDNF CX3CR1 GAL GPR160 S1PR2 PTGER4 LINC02210-CRHR1 PTH WNT10A SSTR2 IL33 FGA ADRA1B AVPR1B INHBA CYSLTR1 CNR1 MC2R AGT TACR1 GPR161 TNFSF18 FGF5 WNT7A CCL2 CCL21 VWF HAMP CXCR1 YARS1 HTR2A INSL3 IL36RN HSPD1 GDF3 BDKRB2 CXCR5 WNT4 GUCA1B IGF1 OPRM1 RSPO1 MC1R FASLG GPRC5B PTGFR IFNL3 IL27 HBB PTGER2 BMP2 ADGRF5 EDNRB HCRT PTGIR CTNNB1 HTR1D CCL5 CNTN1 CALCRL TACR2 PSAP HTR1B C3 CXCL10 ADGRG1 HTR6 PPBP RSPO4 ADORA2A NGF PROK2 AREG ADRB1 MLN SAA1 MMP13 CELSR2 TIMP3 TBXA2R MSTN PTAFR IL11 DLL4 ADRA1A SSTR5 LHB TNFSF13B FST

Column: 12859_2018_2392_MOESM1_ESM.xlsx-Supplemental_Table_2-Gene_symbol
Genes (359): DRD3 PROC AGTR2 VEGFA NPY1R MC2R HTR2C GPR18 IL12B PROKR2 CXCR5 GIPR IL13 HTR1A FGF2 EDNRB IL17A CNR1 GNRHR RPS19 RAC1 ADRA1B LRP4 DLL4 CRHR1 CXCL8 GRM6 PROK2 TNFSF12 AVPR1B ADRA2B IL33 TACR2 GPR153 LGR4 ADRA2A SSTR4 IL4 IAPP WIF1 TGFA TGFB3 ADORA2B AVP TAC3 S1PR3 LEP BMP4 GPR101 CTNNB1 GABBR1 PPBP TNFSF14 EFNB1 VWF ADRA2C MSTN GPR174 GPR35 SMO GPR37 ADGRV1 CXCL6 RAC2 CCRL2 DRD2 LHB FASLG TGFB1 CXCL1 MTNR1A RXFP1 IL21 INSL3 MTNR1B HSP90AB1 S1PR5 EDNRA MMP13 OXTR GPR39 LHCGR CXCR4 GPR179 HRH2 MLN PTH HTR4 CXCL10 TNFSF10 EGF FGF9 IL11 BMP2 CALCA GHSR AGT WNT1 ADRB2 CXCL11 NPSR1 FGF23 DRD4 HAMP SPP1 ADRA1D TACR1 GDF5 TNFSF13 CASR CCR5 TGFB2 FGG GCGR CD40LG FGF7 COL3A1 TBXA2R PDYN TNFSF15 AGTR1 LTA WNT3 ANGPTL3 CNTN1 CCR9 CCR6 GDF6 PGF PTGIR FGA CHRM2 CX3CR1 GPR65 HSP90AA1 POMC GDNF HTR1D HGF BTC GPR19 CHRM1 RSPO1 GLP2R PTGER3 SSTR3 PTHLH OPRD1 S1PR4 GPR160 NPPA IL1A FGF5 IL12A YARS1 PTGER2 ARHGDIB AVPR1A S1PR1 AGRN GRM3 IFNG ADORA3 NRG1 PTGFR IGF1 WNT10A CCR3 ADGRD1 AVPR2 HTR2A GDF1 IL5 IFNL3 CALCR CALCRL ADGRG6 HCRT PTH1R IL6 HCRTR2 FGF8 WNT7A SCTR ADORA1 CLCF1 F2R NTSR1 F2RL1 PTAFR PROS1 ADGRG1 WNT5A EPO PTGER1 INHBB KISS1 BDNF HCRTR1 CELSR3 COPA CSF3 FZD6 EDA GPR143 CCL20 RSPO2 WNT10B IGF2 ARF1 CXCL5 TNFSF8 CCL21 ADORA2A IL10 PDGFB TNFSF13B SSTR1 RSPO3 CXCR2 ADGRL2 FZD4 BMP15 CELSR2 IL1RN FSHR GDF3 TIMP3 GAL IL36RN GDF2 PDGFA CELSR1 CSHL1 GPR161 DKK1 INS EDN3 CCL7 C5 KNG1 PDGFC TNFSF4 GNRH1 CRLF1 HTR1B DRD1 PTGDR LPAR6 TACR3 COL2A1 COL1A1 FSHB NRG3 CHRM3 HTR1F AREG AMH S1PR2 TNF GH1 SAA1 HSPD1 PRL CXCR1 IL1B P2RY8 ADRB1 LIF SSTR2 CCL2 CERS1 TSHR GUCA1A CALM1 FN1 TNFSF18 RSPO4 PTGER4 ADRA1A IL2 CTSG GPR183 VCAM1 GLP1R EREG CYSLTR1 BMP6 FGF6 MC4R NTF4 KITLG GABBR2 IL17F SOST HRH1 C3 CXCR6 OPRM1 SSTR5 PSAP CXCL12 HRH3 FST NRG2 P2RY12 TNFSF11 INHBA HTR2B CCL4 IL18 MC1R PTGDR2 GPR158 CD274 COL4A1 GHRHR GRM1 APP SFRP4 NRG4 CXCL2 FGB SFRP1 IL27 GPRC5B ADRB3 WNT4 BDKRB2 CCL5 ACKR3 EFNB2 RXFP2 RARRES2 LIN7A RB1 NGF ADGRF5 GPR12 NDP ADM HBEGF VEGFC GUCA1B FGF4 HBB MMP2 GPBAR1 FBN1 DRD5 F2 EDN1 OPRK1 KISS1R GRM2 FGF1 CSF2 HTR6 TSLP

Column: 12859_2018_Article_2392.nxml--GPCR
Caption: particular target-disease hypothesis for drug discovery, consider one of the examples listed in Table **2**  Examples of potential disease indications for GPCRs and endogenous peptides and corresponding Open Targets overall scores that represent new target hypotheses or potential repurposing opportunitiesGPCRsCXCR4PTGER4TSHRNew targetLPAR6CELSR2GPR65Endogenous peptideAGTIL17FCALCACOL3A1NPPAIL33
Genes (10): CX3CR1 FPR2 SCTR AGTR2 EDNRA GALR2 MC1R CCR6 CALCR CCR3

Column: 12859_2018_Article_2392.nxml--Endogenous_ligand
Genes (10): EDN2 ADM POMC VIP CCL20 CX3CL1 APP CCL7 GAL AGT

Column: 12859_2018_Article_2392.nxml--Unnamed_0
Genes (12): TSHR CELSR2 CALCA GPR65 COL3A1 LPAR6 IL17F AGT PTGER4 CXCR4 IL33 NPPA
